Source: Rummagene, which extracts columns of genes from supplementary tables. Genes are given as human symbols even where the study used another organism, and not in the table's order.

Genes (11): USP18, USP15, USP4, STAMBP, STAMBPL1, CYLD, USP9X, UCHL5, OTUB1, USP11, TNFAIP3
Column: main.nxml--DUB
Caption: far to regulate the components of the TGFβ and BMP pathways are summarised in **Table 1**  DUBs in the TGFβ/BMP signalling pathwayA20AMSHAMSH-LPCYLDOTUB1UCH37USP4USP9XUSP11USP15USP18

Paper: PMC4443431
